Paper: PMC7275683
Gene lists read by software from the paper's tables and supplementary files (Rummagene). Names were converted to human gene symbols, whatever the organism studied; row order is not kept.

Column: peerj-08-9262-s007.xlsx-Spearman-exp
Caption: The raw data of correlation between DNA methylation and mRNA expression  Click here for additional data file
Genes (9): EFEMP2, EMP3, FBXO17, SERPINA5, SSTR5, TIMP1, TMEM61, TMT1B, VAV3

Column: peerj-08-9262-s005.xlsx-logFC_1_adj_P_0_05-GeneID
Caption: Differential expressed genes between short-term survivors (<2 years) and long-term survivors (≥2 years) in the 473 lower-grade gliomas in the TCGA microarray dataset  Click here for additional data file
Genes (12): ABCC3, AQP5, CHI3L1, CUX2, KLRC2, LGR6, MEOX2, MOXD1, POSTN, SERPINA5, TIMP1, TLX1
